Paper: PMC12040517
Source: Rummagene, which extracts columns of genes from supplementary tables. Genes are given as human symbols even where the study used another organism, and not in the table's order.

Column: ACN3-12-805-s009.xlsx-CSF_differential_abundance-Analyte; ACN3-12-805-s001.xlsx-DSRD_groups_proteomics_DE-Analyte
Genes (1079): RTN4RL2, SAA1, CD14, EDN3, CDH6, NEB, RFNG, TGFB2, SPOCK2, GLG1, SERPINB6, GGH, CBLN4, MERTK, CHIT1, APOL1, PCDHGC5, DSG2, GNB2, NCAN, ALDOC, FSTL5, CNTN3, ERAP2, MAG, AQP1, GOT2, FCGBP, MSN, LAMP5, ADGRL3, TWSG1, CADM4, TXN, LRP11, HBD, SF3A1, CTSH, CRISP3, EPHA10, ARSA, ATP1A1, NCAM1, VCAN, KRT78, IGFBP5, COL6A1, PLOD1, CANT1, PLXDC1, CNTN4, FAM20C, HEG1, POMGNT1, LRRTM2, ENO2, FBLN5, CCN3, COMP, MSLN, PRCP, ISLR, ERAP1, H2AC11, L1CAM, SMPDL3B, MASP2, MIA, TPBG, PDYN, NRP1, LAIR1, MYDGF, IGSF8, IDS, CSPG5, LGALS1, MAN1B1, OXT, IGFBPL1, ECM2, IGFBP3, VCAM1, GPC6, MYOC, IL6ST, OGN, AMBP, CNTFR, CANX, FBLN2, PTPRM, APOF, TRIL, TNR, CST3, NLGN2, PRSS3, ACTG1, CSF2RA, PTPRT, CYTL1, FTO, ALB, ITIH1, FOLR1, DAG1, EFNB2, TRH, LCN2, CFD, PTPRZ1, PCMT1, LGMN, COLEC12, ESD, JUP, NUCB2, PKM, C6, PAM, KRT14, GGCT, COLEC11, AZGP1, ERN1, SERPINA4, HP, DCC, ASTN1, PTPRR, ENPP6, CFL1, FGA, ACE, ASAH1, CAMK2B, CD81, POFUT4, IGFBP6, SIRPA, GANAB, FGFR1, UNC5C, LTBP1, H1-2, SPP1, GALNT6, FBN1, TAFA2, ATP5F1B, CPN2, RCN2, CA4, AP2B1, CADM1, SEMA6B, TPP1, CHRD, TFPI, NLGN4Y, ANXA2, DNER, ITM2B, CRIM1, ATP1B2, DDR1, BCAN, CLEC11A, F12, HGFAC, TGOLN2, NPTN, B2M, COL1A2, ITIH4, MRC1, COCH, C1QC, KRT2, DSG1, NBL1, NPDC1, ENG, NDRG2, GAA, NCSTN, SLITRK6, SPINT2, CAMK2G, NECTIN1, PROS1, DDT, PTPRN2, NXPH1, DBI, ASPH, SLC39A10, PFN1, CAMK2D, SCG5, CDH13, RTN4R, CHGA, ALCAM, CLEC3B, LYPD1, NRXN3, APOA2, H4C1, FAH, GLDN, PCSK1, IGFALS, SEMA4B, CTSO, SRPX, LRP4, SELL, ICOSLG, COL6A3, CACNA2D1, CNTNAP2, COTL1, CHID1, CCL14, PTPRJ, RGMA, MEGF10, NAGLU, ANG, C1QB, PENK, GSS, SEZ6L2, CD44, TREM2, TCN2, SLC8A2, MANEAL, PRDX6, NTRK2, HBG2, B3GALNT1, SCUBE2, CPB2, HYAL1, CA14, NUTF2, MLEC, NEGR1, NPC1, LRP8, HSPA13, HLA-C, FRRS1L, LAMB1, CSF1R, SELENOP, VGF, LUM, QSOX2, MAN2A1, LYVE1, COL4A2, STX7, EFEMP1, F13A1, EPHA7, FN1, SPRN, RARRES2, GFRA1, CLU, CPLX2, MFAP5, NOTCH1, NAGA, APOA1, CPXM2, C8B, LDHA, FETUB, MDGA2, CNTN2, HBB, ADIPOQ, MATN2, HSP90AA1, YWHAE, SMOC1, BMP1, NTRK3, SEMA3C, NID2, APOD, GALNS, LDLRAD3, A4GALT, SERPINB3, NLGN1, LMAN1, KLK6, THBS4, ST6GAL2, SEMA6C, SECTM1, GALNT1, DPP6, CUTA, PTPRD, MRC2, RNASE1, APOB, LAMA4, F5, PRG4, GOLM1, SCG2, PCDH7, VIM, FBLN7, PLD4, FUCA2, DDAH2, RCN1, SOD3, LAMB2, C1RL, EFNA5, MINPP1, AKR1A1, ITIH2, VMO1, VWC2, CYRIB, ICAM5, HRG, ENO1, TINAGL1, DLK2, CDH7, RNASE6, FABP5, C8A, PEBP4, CFP, KLKB1, LTA4H, TIMP2, CACNA2D2, NEO1, MGP, CCDC171, MARCO, CADM2, PEBP1, EPHB2, PTPRK, PSMA5, ORM2, PRL, PRAP1, TAFA1, KLK11, CPM, LY86, LGALS3BP, KIAA1549L, PLA2G15, CARTPT, HSPG2, GNPTG, HSPE1, CD9, CDH1, LOC102723407, OMG, SORCS3, TXNDC5, LRG1, A1BG, CP, SEMA4D, MGAT1, PDIA3, MT3, ATRN, BST1, B3GNT2, RAP2B, GALC, EGFR, RBP4, PLXNB2, EFNA1, CLN5, AGRN, BTN2A2, ANGPTL7, DMKN, NENF, OLFML3, LRRC4, NELL2, THBS1, LRFN2, FCGR2A, GC, MOG, ACTG2, SEMA3B, ADAM9, ENPP2, CBLN3, CFHR2, XXYLT1, C2, ADAM15, ADAMTS8, PDGFRA, EFEMP2, MEGF9, H1-5, CD248, LINGO1, TGM3, SIL1, RTN4RL1, FBLN1, SERPINA10, PRNP, COL5A1, TGFBR3, CDH2, ESAM, CD200, LCP1, ISLR2, VSTM2A, MXRA7, CALR, YWHAG, ADAM10, ICAM2, CA10, NHLRC3, DIPK2B, SERPING1, CDH3, COL6A2, MELTF, LSAMP, CEMIP, NRN1, QDPR, ACHE, MAN1A2, PCSK9, C4B, SPOCK1, CFH, PIK3IP1, PDGFA, DDAH1, CHST15, PCSK1N, CTSD, TF, SERPINB12, NXPH3, AGA, A2M, KITLG, TNC, LTBP2, PTTG1IP, CD99L2, GNS, RELN, CPQ, TUBA4A, GGT7, CNTN6, AVP, TPI1, MAN1A1, LDHB, HSPA5, SORT1, TFRC, FCGR3A, TNFRSF1A, ICAM1, TNFRSF14, CRP, LAMA2, CD59, SHBG, CKB, CXCL12, SFRP4, GRB2, CHI3L2, MFGE8, ADAM22, COL15A1, MST1, ABHD14A, S100A11, CGREF1, ST8SIA3, EFNA3, COL5A2, F10, SOD1, CTSC, PLTP, P4HB, CD163, DIPK1C, ART3, HLA-B, LUZP2, TTR, NRG3, COL3A1, H2BC12, PLG, HAPLN4, IGSF21, HK1, NAXE, SH3BGRL3, TKT, BLMH, SORCS1, GRN, CALB1, RTBDN, CHL1, JCHAIN, GOT1, JAM2, CRYM, CFI, IL1RAP, CNDP1, WBP2, LEFTY2, ZP2, SPARC, ADAM11, CREG1, BMP7, SH3GL3, HPRT1, RNASE2, SERPINA6, VTN, ADA2, HEPACAM, ITIH5, FAT2, CA2, IGFBP4, VNN1, ADAM23, DCN, PTGDS, TIMP1, FMOD, CLIC1, SLC5A5, SULF2, CDH10, UNC5D, ACYP2, MXRA8, SLITRK2, SDCBP, IGLON5, PLOD3, DYNLL2, CHI3L1, HPR, CLUL1, HLA-A, LAMP2, KNG1, KRT72, GPX3, GPNMB, PLXDC2, CBR1, HBA1, ADGRL2, NPPC, CPXM1, CALY, IGF2, LFNG, PLXNB3, GALNT7, CLMP, HRNR, THY1, FSTL3, DCD, PGK1, PNOC, SERPIND1, EPHB6, ST6GALNAC1, CSF1, APOE, CNTNAP4, CASP14, COL12A1, ALDOA, CRELD1, NTNG1, MAN2B1, ACTB, STC2, HS6ST3, PLXNA1, APOC3, AJAP1, SLPI, CLSTN1, PCDHGC3, CDH9, OLFM2, LIPA, HDHD2, GPC1, LGALS3, PTN, NECTIN3, APOC2, TM9SF3, SPON1, ACP2, NPTXR, HSPB1, EPDR1, PLEKHB1, GSTP1, LBP, SERPINC1, C7, MARCKS, METRN, CDH15, NPTX2, EFCAB14, NRP2, GDI1, CST6, LTBP4, PLXNA4, SERPINB1, FTH1, TMEM59L, HAVCR2, TPPP3, TMEM25, PDXDC1, PI16, GSN, MAN2B2, C1QL3, PCDH17, SELENOF, F13B, TGFBI, SORL1, GPI, APOA4, FSTL4, DPT, MSTN, GRIA4, SMPDL3A, GALNT18, ADAMTS4, RGMB, GDA, PTPRG, KRT10, QPCT, C1S, APLP1, PCDH1, GPR37, SEMA3G, DNASE2, CSTB, LTF, CCDC126, C9, ADAMTS1, LRRN1, SPON2, ENOPH1, MIF, ATP6AP2, B4GALT5, PTPRN, ADAMDEC1, AFM, CHGB, FGG, CHAD, RNASET2, EGFLAM, PPP5C, CDH8, ORM1, MCAM, FRZB, BGN, PRKCSH, ARG1, HEXA, C8G, VWF, CTBS, GAS6, ALDH1A1, BCHE, PARK7, SKP1, SEZ6L, SELENBP1, CFL2, CPLX1, HSP90B1, PZP, MDH2, PVALB, GSR, TMEM132C, GM2A, C1R, OPCML, LRRC4B, COL4A1, DSP, ENDOD1, SGCE, CLSTN3, SEZ6, PPIA, AHSG, SEMA5B, LRP1, NOTCH2, CTSA, TMEM132D, SIGLEC14, KRT1, NPTX1, GALNT2, PRELP, CA11, PVR, TMSB4X, COL18A1, DEFB1, B4GAT1, IL6R, MEGF8, NID1, IGLL5, MET, TYRO3, THBS2, BCAM, PRDX1, HPX, PDIA6, ENPP5, NSF, TUBB4B, ROBO2, PLXNB1, SEMA7A, LMAN2, FREM2, PRDX2, AXL, DKK3, ACTR3, VSTM2B, BASP1, SEMA6A, LCAT, OLFML1, KRT5, GFRA2, ABI3BP, EXT1, DTD1, IGLL1, SUMF2, HTRA1, CTSZ, GDF11, NUCB1, UNC5B, SPRING1, APOM, SERPINF1, GOLIM4, KCTD12, TMEFF2, PGLS, NPC2, NDST1, FGL2, SCN2B, OMD, DLD, FOLR2, CD74, ANGPTL2, CD84, TNFRSF21, DSC2, C1QTNF5, JAM3, SCRG1, H1-4, RNF13, COL14A1, SLC39A12, B4GALT1, YWHAZ, C5, CA1, SOD2, LY96, GAPDH, PPT1, SERPINI1, KRT17, SLC3A2, SERPINA5, APLP2, OAF, ROBO4, BTD, SLITRK4, FABP3, CRB2, PAMR1, SPARCL1, SBSN, NOTCH3, CXCL16, CBLN2, CD5L, KRT16, LY6H, ATP6AP1, ACTA1, TRHDE, PRSS1, PCDH9, CBLN1, CAT, FSCN1, CFHR3, C1orf56, NRCAM, LOC102724971, EPHA4, GALNT13, S100A8, GPLD1, SERPINA1, MAN2A2, PGLYRP2, ECM1, BSG, ADGRB2, EXT2, PON1, SLITRK5, PRRT3, SHISA4, TMSB10, CORO1A, CD300A, GDI2, UBE2V2, ITGBL1, NEDD8, AGT, TNXB, MAN1C1, DPP7, LAMC1, TMED7, KRT15, CRTAC1, APOC1, OSCAR, NRXN2, VASN, GAP43, SAA4, PPIC, PCSK2, GSTO1, SERPINF2, MASP1, TXNDC17, PSAP, RNH1, SERPINA3, SEMA3F, C4BPA, CCN2, ACVR1B, KIT, CNTN1, LYNX1, CSTA, SDF4, SNED1, XYLT1, SCG3, SLITRK1, LTBP3, CFB, APP, FGB, CTSL, PTPRF, MT1E, PIP, QSOX1, CADM3, TAGLN, CD46, PAPLN, CLSTN2, FUCA1, NFASC, CELSR2, KPRP, ENPP4, PTPRS, ADGRB1, ROBO1, C4A, PRSS23, NTM, IGF2R, ADGRL1, CPVL, PSAT1, DPP10, MDH1, CCER2, MYRF, B4GALNT1, F9, C3, SIAE, ARF3, CNTNAP5, COL1A1, C16orf89, REG1A, FAM3C, PITHD1, TMEM132A, TMEM132B, NPEPPS, IMPA1, CACNA2D3, SCN3B, EFNB1, FTL, BPNT2, KRT9, APOH, MANSC1, PROC, APCS, ADGRB3, BAMBI, HEXB, PLBD2, PAPPA2, CDH11, FSTL1, STX12, LYZ, MFAP4, WFDC2, SUSD5, SPOCK3, CPN1, S100A7, PCOLCE, FGFR3, H3-3A, F2, CFHR1, LY6E, GALNT10, VSIG4, PCDHAC2, TAFA5, CACHD1, RNASE4, FAIM2, PEPD, CDSN, CYCS, IGFBP2, EXTL2, IGFBP7, NCAM2, KIAA0319, KRT6A, RIDA, PPIB, AEBP1, CHRDL1, CAMK2A, OLFM1, RPS27A, SCUBE1, PGAM1, HSPA8, MT2A, CTSF, S100A9, WFIKKN2, CD93, ANXA6, HABP2, CD55, PODXL2, SERPINE2, SEMA6D, C1QA, CDH4, CDH5, OLR1, CD109, GMFB, FLG2, PLD3, ST3GAL6, SERPINA7, C1QTNF4, CTSB, SELENOM, EPHA5, CPE, CTHRC1, MANBA, IGSF1, CHST10, ELN, HYOU1, MMP2, KRT6B, MMRN2, PROCR, KRT85, CTSS

Column: ACN3-12-805-s009.xlsx-Plasma_T21_vs_D21-Analyte
Genes (208): RBP4, EPRS1, CFB, APOC4, F7, PROS1, FCN2, A2M, C1QC, SERPING1, PPBP, ATRN, ITIH4, ECM1, CA1, C6, A1BG, ART1, LYVE1, SELL, APOD, PARP9, ORM2, EFEMP1, QSOX1, APCS, AZGP1, GPX3, F13A1, TF, RNASE1, APOL1, RAP1B, MST1, FCGBP, ITIH1, CPN2, F11, LGALS3BP, PCYOX1, HABP2, KRT10, ITIH3, SERPINC1, ITIH2, APOC1, APOA4, F9, GC, KRT9, LDHB, SAA1, FCGR3B, CLEC3B, F13B, HPR, LOC102724971, FBLN1, APMAP, APOC3, TGFBI, C3, F2, GGH, C4A, CHL1, KNG1, HBG1, MASP2, SERPIND1, LBP, AGT, CNDP1, CLU, CST3, CPN1, IGFBP6, PRDX2, C2, C7, C1QB, APOC2, HGFAC, DBH, APOA2, HRG, C1QA, C4BPB, SERPINA4, ASB7, IGFBP3, SERPINA3, AHSG, ADIPOQ, APOB, SLC4A1, FGB, SELENOP, APOE, LRG1, S100A9, LPA, SERPINA7, CFP, VTN, HBA1, CP, VASN, HPX, XRN1, AFM, SERPINA1, PROZ, PLG, SHBG, F5, CFH, GSN, SERPINA5, PON1, IGLL5, C1R, LYZ, CFD, ORM1, C9, PRG4, PF4, HBD, APOM, TNXB, CFHR1, C1S, CD14, TTF2, SERPINF2, TTR, LUM, IGFALS, ALB, CD44, CETP, THBS1, PCOLCE, SCYGR10, IGLL1, LOC102723407, SAA2, C5, F10, PLTP, SERPINF1, SERPINA10, HP, ALDOB, CPB2, SERPINA6, BCHE, CRTAC1, SRCAP, F12, BTD, CFI, HBB, AMBP, KRT1, KRT2, ACTA1, MMP2, CFHR2, FLNA, APOA1, COMP, LCP1, FETUB, C8B, FGA, C1RL, PROC, ANG, MBL2, APOH, GPLD1, C4B, MFRP, CAP1, MASP1, JCHAIN, PIGR, B2M, C4BPA, KLKB1, FCN3, FGG, C8G, LCAT, DISP1, APOF, FN1, C8A, PZP, PGLYRP2, CD5L, CFHR3, CRP, SAA4, ACTG1, DLC1

Column: ACN3-12-805-s009.xlsx-CSF_IPA_upstream_reg-IPA_upstream_regulator_analysis_results_of_all_proteins_with_significant_positive_fold_change_q_0_1_log2_foldchange_0
Genes (54): IRF1, HNRNPA1, APEX1, NCOA1, NFIC, HDAC4, MTDH, TCF7L2, HNRNPU, PKM, UXT, KDM5A, IRF2, HES3, RUNX3, CEBPE, EPAS1, ATN1, ESRRG, RNASEH2A, KAT2B, RORC, HDAC5, TFEB, TRIB3, MYC, SOX18, ETS2, LEF1, POU2F1, BTG2, NR4A2, SPI1, SOX10, PPARD, KDM1A, NFAT5, FOXL1, GFI1, USF1, NEUROG3, IRF2BP2, NFIA, IKZF1, CREB1, SIX2, IRF8, FOXO3, IRF4, ID2, E2F1, KDM4B, OTX2, HMGB1

Column: ACN3-12-805-s005.xlsx-CSF_MSD_diff_abundance-Analyte
Genes (42): IL2, IL17F, IL7, IL22, IL9, IL18, CCL17, IL15, IL3, CXCL10, CCL8, IL5, IL27, CHI3L1, TSLP, ICAM1, TNFSF10, IL17A, IL31, IL13, CCL15, VEGFD, TPO, CCL13, FLT3LG, EPO, CXCL5, IL6, IL17D, CCL27, CXCL11, MIF, IL4, CCL2, CCL1, CCL7, IFNL1, CRP, IL17C, IL17B, IL10, PIGF

Column: ACN3-12-805-s005.xlsx-Plasma_T21_vs_D21_age_max_20-Analyte
Genes (30): LTA, IL22, IL2, TNF, CCL17, IL17C, IFNG, CCL13, IL3, IL9, ICAM1, VEGFD, IL27, IL6, IL17D, IL15, IL10, IL5, IFNL1, CXCL10, TSLP, IL17A, IFNB1, IL7, IL17B, IL4, IL13, IL31, CCL2, CRP
